Paper: PMC9936046
Gene lists read by software from the paper's tables and supplementary files (Rummagene). Names were converted to human gene symbols, whatever the organism studied; row order is not kept.

Column: medi-102-e32947.nxml--Gene
Caption: The 4 pathways HIF-1, mTOR, PI**3**  Details of 4 disease-associated pathwaysINSRPTENCOCHMAMDC4FAAP20MUC20
Genes (6): COCH, FAAP20, INSR, MAMDC4, MUC20, PTEN
